Paper: PMC8992709
Source: Rummagene, which extracts columns of genes from supplementary tables. Genes are given as human symbols even where the study used another organism, and not in the table's order.

Column: DataSheet2.xlsx-S1-Table_S1_Summary_of_205_TME-related_gene_signature
Caption: Click here for additional data file
Genes (202): ABCA8 ABCB1 ABI3BP ACAP1 ADRB2 AIM2 ALDH1A1 AMPD1 APLN APOBEC3G APOD ARHGAP25 ARHGAP9 BANK1 BCL11B BTLA BTN3A3 C3 C7 CA9 CASP1 CCL19 CCL21 CCL4 CCL5 CCR2 CCR7 CD19 CD1C CD2 CD247 CD27 CD37 CD38 CD3D CD3E CD3G CD40LG CD48 CD5 CD52 CD53 CD6 CD69 CD7 CD79A CD79B CD8A CD8B CELF2 CH25H CIDEC CLEC10A COL11A1 COL14A1 COL5A3 CORO1A CPA3 CSF2RA CSPG4 CST7 CTLA4 CTSG CTSW CXCL10 CXCL11 CXCL13 CXCL9 CXCR3 CXCR6 CYTIP DNASE1L3 ENPP2 EOMES EVI2B F2RL2 FABP4 FASLG FCER1A FCRL3 FGL2 GBP4 GBP5 GIMAP2 GIMAP4 GIMAP6 GIMAP7 GJB2 GMFG GNLY GPR18 GPR183 GZMA GZMB GZMH GZMK HCLS1 HCST HLA-DMB HLA-DOA HLA-DOB HLA-DPA1 HLA-DPB1 HLA-DQA1 HLA-DQB1 HLA-DRA IBSP ICAM3 ICOS IDO1 IFNG IGF1 IKZF3 IL10RA IL18R1 IL18RAP IL2RG IL33 IL7R INPP5D IRAG2 IRF4 IRF8 ITGA11 ITK ITM2A KLRB1 KLRG1 LAMP3 LCK LGALS2 LTA LTB LY9 LYZ MAL MAP4K1 MEOX1 MFAP4 MMP13 MMP9 MPEG1 MS4A1 MS4A6A MZB1 NKG7 P2RY10 P2RY8 PDCD1 PI16 PIM2 PLAC8 PLIN1 PNOC PPEF1 PPP1R16B PRF1 PRKCB PSMB9 PTGDS PTGER4 PTPRC PYHIN1 RAC2 RASAL3 RGS18 RNASE6 S1PR4 SAMD3 SAMSN1 SCARA5 SELL SELP SFRP1 SH2D1A SLA2 SLAMF1 SLAMF7 SLC9A9 SPOCK2 SPP1 SRGN STAP1 STAT4 TAGAP TBC1D10C TCL1A TIGIT TLR10 TLR7 TMEM158 TNFRSF17 TOX TRAF3IP3 TRAT1 TSPAN7 UBASH3A UNC5B XCL1 ZAP70 ZBED2 ZNF683

Column: DataSheet2.xlsx-S3-Table_S3_Differentially_expressed_TME-reated_signature_genes_between_tumor_and_normal_samples
Caption: Click here for additional data file
Genes (141): ABCA8 ABCB1 ABI3BP ADRB2 AIM2 ALDH1A1 AMPD1 APOD ARHGAP25 BANK1 BTN3A3 C3 C7 CA9 CASP1 CCL21 CCL4 CCL5 CCR7 CD19 CD1C CD2 CD27 CD37 CD3D CD40LG CD48 CD5 CD52 CD53 CD6 CD69 CD7 CELF2 CH25H CIDEC CLEC10A COL11A1 COL14A1 COL5A3 CORO1A CSF2RA CSPG4 CST7 CTLA4 CTSG CXCL10 CXCL11 CXCL13 CXCL9 CXCR3 DNASE1L3 ENPP2 EOMES F2RL2 FABP4 FCER1A FCRL3 FGL2 GBP5 GIMAP2 GIMAP4 GIMAP6 GIMAP7 GJB2 GMFG GPR18 GZMA GZMK HLA-DMB HLA-DPB1 HLA-DQA1 HLA-DQB1 HLA-DRA IBSP ICOS IDO1 IGF1 IKZF3 IL18R1 IL18RAP IL2RG IL33 INPP5D IRAG2 IRF4 ITGA11 ITM2A KLRB1 KLRG1 LAMP3 LCK LTA LTB LYZ MAP4K1 MEOX1 MFAP4 MMP13 MMP9 MPEG1 MS4A6A MZB1 P2RY10 PDCD1 PI16 PIM2 PLIN1 PNOC PPEF1 PPP1R16B PRF1 PSMB9 PTGDS PTGER4 RAC2 RASAL3 RGS18 SAMSN1 SCARA5 SELL SELP SFRP1 SLA2 SLC9A9 SPP1 SRGN STAP1 STAT4 TAGAP TBC1D10C TCL1A TIGIT TMEM158 TNFRSF17 TOX TRAF3IP3 TSPAN7 UNC5B XCL1 ZBED2
